Paper: PMC12210692
Source: Rummagene, which extracts columns of genes from supplementary tables. Genes are given as human symbols even where the study used another organism, and not in the table's order.

Column: 12888_2025_Article_7002.nxml-Table_2-Gene
Genes (33): ADD2 ATN1 ATRNL1 BFSP1 COL4A6 CYFIP2 GRIA3 GSN KIF21B KMT2C LEPR MEGF9 MROH2B MYH10 NEB NTN1 OR1L6 PDGFRL PGAM2 POLR3B PPP1R9B PRAG1 PTPRD RILP ROBO3 SAA1 SMG1 TEK TH TMEM232 TMPRSS6 TTC21B ZC3H14
